Paper: PMC13767614
Gene lists read by software from the paper's tables and supplementary files (Rummagene). Names were converted to human gene symbols, whatever the organism studied; row order is not kept.

Column: jci-136-213755-s227.xlsx-Fig_S4B-Unnamed_0
Genes (7): ARG1, CD163, CD274, IL10, KLF4, MRC1, TGFB1

Column: jci-136-213755-s227.xlsx-Fig_S4D-Unnamed_0
Genes (6): ARG1, CD163, IL10, KLF4, MRC1, TGFB1
